Source: Rummagene, which extracts columns of genes from supplementary tables. Genes are given as human symbols even where the study used another organism, and not in the table's order.

Genes (276): RIMS1, CNTN1, DLGAP2, CAMK2B, SDCBP, S100B, ARHGAP32, TIAM1, BAIAP2, PLD2, MDK, KCNB1, NTN1, COL9A2, UNC13B, NDE1, KCNH1, ITPKA, ITPR1, CACNA1C, DAB1, EXOC5, APBA1, VANGL2, NRCAM, GABBR2, CACNA1I, DOC2A, DLGAP3, AP3D1, ITPKB, DHCR7, KIAA1549L, SEPTIN4, DISC1, SYT6, FOXP1, DNM1L, RAB3C, LRRC7, SYT4, MAG, COL6A2, NLGN2, AKAP12, SEMA3A, NRP1, WNT1, SNAP91, KCNQ4, DLGAP1, GRIN2D, ATP2B4, SLC17A7, CCDC88A, OLFM1, VAMP7, DYNLRB1, RALGDS, PTN, SHC2, KCNV1, HCN2, ERC1, PDGFRA, PTPRR, SCN3A, NTRK3, HESX1, CDH11, PPP1R9B, SPARCL1, SHANK1, ARHGEF11, SPTBN2, SLC12A2, DPP6, SLC32A1, CNKSR2, HOMER2, UQCRC1, NEFH, LRP8, LTBP4, CAMK2N1, PTPRG, TIAM2, GRIN3B, PLXND1, FGF2, GPM6A, PCLO, STON2, ZNF365, GRIN2A, SYTL1, CABIN1, EPHB1, MAPK8, HMGA2, FOXG1, SYN1, MINK1, PICK1, MARK4, MCF2L, SNAP25, KCNQ2, TSC2, CYFIP2, KIF3C, ACHE, SIX3, TRAK2, ANK3, SLC1A1, ABLIM1, FEZF1, CACNB1, SPTB, ROBO1, DNAJC5, STXBP1, ARL6IP5, CDON, NOTCH2, BCL2L2, NUMB, PAM, DRD2, NRGN, KTN1, ADGRL2, CHRNA4, CHRNB4, GABRB3, PDZD2, ASCL1, SYT2, MYO16, CHRNA3, MEF2C, CLTA, LIN7C, GPM6B, GRM1, EPB41L2, PLXNA1, HIP1R, KCNA5, NEO1, BSN, SCN1B, EPHA5, NTRK2, PTPRO, ADD3, NRXN2, UNC5B, TLE3, LAMB1, CIT, CNTNAP1, LTBP1, GRIA2, CAMK2A, PIK3C3, ALDOC, EPHB2, ATP2B1, AKAP5, DLG3, STIM2, CBFA2T2, DPYSL3, MAPK3, GRIA4, EN1, NDUFB4, SORBS2, DLG2, PEA15, INA, GRID2, NRXN1, NLGN4X, GNPTAB, SNCB, GRM4, SRI, UBE3A, NTM, AMPH, SYT1, SLC6A3, S100A1, RAPGEF4, SYT5, GRIK2, RUNX3, RPS6KA2, NDUFS7, NRXN3, PTPRA, PLP1, RALA, PROP1, CDH2, GABRR1, KANK1, GRIN1, RPH3A, ADORA2A, DYNLT1, PTPRM, CAMK2G, ELMO2, SYT9, CASKIN1, PPM1A, OGG1, FGFRL1, GFRA2, ITPR3, DLG1, RAPGEF2, RAB3B, NCAN, TRPC1, CACNG2, OPRD1, GRIP1, NEGR1, AGAP2, EFNB1, DPYSL2, CHN1, GRIA1, DAO, EFNB2, TRPC5, CACNA1B, HOMER1, TRPC3, PRKCA, GRIA3, CAMKK1, RHOT1, COL9A3, KCNJ6, LFNG, CAMKK2, EPHA7, NDRG2, EXOC4, NLGN1, KCNQ3, BICDL1, MUSK, CHAT, HCN4, PPFIA4, LIN7A, GRIN3A, TRPC4, NCKAP1, PAX2, SYT7, PALLD, HTR1A, EPHA4, NEFM, TANC1, APBA2, AFDN, BNIP3
Column: Table_2.XLSX-SZ_network_interactions-Gene_A
Caption: Click here for additional data file

Genes (287): RAB3B, RPS6KA4, KCNQ5, ADRA2C, DUSP3, LRP8, GRIA4, MAPK3, TLE3, DLG1, PDGFA, PRKCA, TANC1, RHOT1, GABRR1, GRM5, SEMA4C, NFASC, LPAR1, SYT3, AMPH, ATP2A2, TCF7L2, MYT1L, NEFM, AKAP5, DLGAP3, PPM1E, SORBS2, SLIT1, TRPC3, LSAMP, SLC30A3, APBB2, HIP1R, AGRN, UNC5C, CDK5R2, PAK3, PLP1, S100A1, CACNA1D, KCNJ6, GRIP1, CIT, RIMS1, NOTCH2, RAPSN, SDCBP, KCNA2, PPP1R1B, CADPS, PEA15, CABP1, TRAK1, CABIN1, NCAN, PLXNA1, TIAM1, OGG1, WNT5B, GSDME, ADCY5, RIN1, PTPRG, SLC6A4, FRS2, RYR2, CAMK2N1, APBA1, PRRT2, ERC1, SNAP25, FZD1, SLC6A9, AKAP12, CYFIP2, CACNA1B, EFNB2, AP2A2, KCNA5, CACNB3, INA, MAPT, SHANK3, SEPTIN4, COMMD1, ANK3, NTF3, MINK1, CAMK4, ITPKA, ADORA1, NCKAP1, FOXG1, DOC2A, NDUFA13, RAB3C, NRTN, RHOG, GRM1, AVPR1A, DUSP1, UNC5A, DOK7, TRPC1, NCKIPSD, EXOC4, AGAP2, MAPK8, PLD2, PICK1, FGF2, SHANK1, UHMK1, AP3S2, TSC2, ERC2, HOMER1, KCNB1, CAMK2G, DLG2, CACNG2, MAGI2, SYT4, DRD3, PTPRM, SHC3, PPP3CC, WNT4, TTYH3, TH, UQCRC2, CCKBR, FZD8, EPHB1, NXPH3, MKKS, NEO1, HCN4, SCN1B, SYN3, TTC3, RELN, PPID, NEUROG2, NRXN1, CNKSR2, GABRB2, IRX2, CLTB, GRIA3, KCNJ9, WNT1, TLE1, GRID2, CDH2, DLGAP1, SRR, CDH4, NDUFS6, GRIK3, NLGN2, BCL2L11, NDN, HTR1A, ADRA1B, CLSTN1, ATP2B2, DYNLT1, CACNA1C, CHRNB4, FZD7, CHRNA2, IL1RAPL1, GRIN1, MAPKBP1, DLGAP2, HMGA2, TUBB2B, RAB6B, DLG3, DNM3, KCNV1, ASCL1, ZDHHC17, RIMS2, PTPRO, NTRK2, GRIN2A, ITPR3, LAMB1, DAB1, MYO5A, CACNB2, UNC13B, UTP3, CAMK2A, STON2, KCNB2, ATP6V0D1, MTCL1, CASKIN1, UNC5B, ZNF365, PTPRT, ADRA2A, SLC6A3, BSN, NLGN3, GMFB, JAG2, ITPR1, FOXP2, EPHA7, CLTA, S1PR3, NRP1, CLN8, GRIN2B, CACNB4, RALGDS, GRIA2, ARC, PITPNA, FXR1, FBXO41, SPTBN2, NR2E1, GRIN2D, NLGN1, DRD2, HCN1, PLXNB1, ARHGAP32, SRGAP3, KCNJ4, GRIK1, NTM, PC, EFNA5, TRPC4, LIN7A, PTPRA, DISC1, NTRK3, SYT2, SDC3, ARL6IP5, EPHB2, NUMB, ADD1, KCNQ3, BLOC1S1, PLXNB2, SACS, LIN7C, RUBCN, GJB1, DPYSL4, S100B, ERCC6, AFDN, MAG, PTPRR, SYT9, MFF, GRIA1, GRIK2, BAIAP2, PROP1, GRIN3A, TAL2, KCND2, VAMP7, STXBP1, PTPRD, NDUFS7, DUSP8, GABRB3, ARHGEF15, GRM7, GRM3, RPH3A, CHRNA5, NELL2, PAM
Column: Table_2.XLSX-SZ_network_interactions-Gene_B
Caption: Click here for additional data file

Genes (294): CYFIP1, PEA15, RAB3C, DLGAP4, CHAT, DAO, CASKIN1, FGF2, MDK, CACNA1I, KCNQ2, ADD3, PIAS3, BICDL1, CYFIP2, TIAM2, PTPRA, DYNLT1, KIF3C, CDON, ADORA2A, GRIN3A, CDH11, ITPKA, S100B, SDCBP, KCNQ4, FOXG1, ARHGEF11, FGFRL1, MARK4, PTPRO, DISC1, AKAP12, CBFA2T2, PLP1, HTR2C, SHANK2, STXBP1, EPHB1, NEO1, STX1A, ITPR3, GRIA1, OPRD1, SNAP25, EN1, LRRC7, GRM1, GRIK5, SLC1A1, LAMB1, FOXP1, CAMK2N1, KCNA5, SEMA3A, MINK1, EFNB1, NRXN3, EPHB2, NEFM, NLGN2, SCN1B, CCDC88A, ERC1, EXOC5, RIMS1, CDH2, CHRNA4, DLG3, SIX3, TRPC5, PCLO, SLC17A7, TRPC4, DYNLRB1, AKAP5, GRIK2, KCNH1, SYT4, NDUFS7, NLGN1, SNTB2, UQCRC1, PTN, KCNJ6, BSN, DHCR7, NOTCH2, KCNV1, ITPR1, PORCN, GRID2, DPP6, CIT, RAB3B, GABBR2, COL6A2, SHC2, GFRA2, CACNA1C, CAMK2G, SPTB, ELMO2, PPFIA4, HTR1A, AVPR2, ENO2, VAMP7, ASCL1, GABRB3, SORBS2, TIAM1, PTPRR, ARHGAP32, PTPRG, DLGAP1, EPHA7, NUMB, NCS1, SYT7, SPARCL1, HOMER2, HCN3, KANK1, CACNB1, SLC12A2, RAPGEF2, TRPC1, SPTBN2, HESX1, RHOT1, INA, ABLIM1, NTRK2, NRP1, PAX2, ZNF365, EFNB2, HCN4, BNIP3, RPH3A, SNAP91, DRD2, STON2, TANC1, GRIN1, KCNQ3, CNTNAP1, EXOC4, SYT2, DLGAP3, RALGDS, MAPK8, MEF2C, BCL2L2, ATP2B4, GRIA3, GABRR1, ADD2, ATN1, STIM2, GRIN3B, SCN3A, CHRNA3, ACHE, NDE1, KIF5C, SYT9, SNCB, NCAM1, NEGR1, GRIN2A, TSC2, PALLD, GRIA4, LTBP1, PLXND1, WNT1, DPYSL3, NDRG2, GPM6A, BAIAP2, MCF2L, UNC5B, NCKAP1, NTRK3, SYP, UBE3A, ARL6IP5, KTN1, CACNA1B, NTN1, DLG1, OGG1, EPHA5, S100A1, LTBP4, ITPKB, CNKSR2, EPB41L2, DLG2, NRXN1, SYT1, PTPRM, GNPTAB, MUSK, COL9A3, SYTL1, HOMER1, DNM1L, DLGAP2, CAMKK2, APBA1, UNC13B, OLFM1, ADGRL2, GRIA2, DAB1, KIAA1549L, MAPK3, PIK3C3, PDZD2, LIN7A, CABIN1, SRI, CLTA, RUNX3, LFNG, CNTN1, SYN1, HIP1R, SYT6, CHN1, GPM6B, GRM4, KCNB1, DOC2A, CHRNB4, SLC32A1, EPHA4, CAMKK1, NRGN, GRIN2D, VANGL2, DPYSL2, NRCAM, SYT5, RAPGEF4, PAM, PDGFRA, AFDN, AMPH, GRIP1, AP3D1, LRP8, APBA2, PPP1R9B, TLE3, TRAK2, CAMK2A, RALA, MAG, HCN2, ALDOC, NLGN4X, COL9A2, PLD2, ATP2B1, CACNG2, PLXNA1, ROBO1, TRPC3, FEZF1, NEFH, DNAJC5, NRXN2, HMGA2, SLC6A3, LIN7C, CAMK2B, NDUFB4, PRKCA, MYO16, PROP1, RPS6KA2, SHANK1, AGAP2, ANK3, PICK1, PAK6, NCAN, PPM1A, NTM
Column: Table_2.XLSX-SZ_network_interactions-Symbol_A
Caption: Click here for additional data file

Genes (307): PAM, DLG1, RALGDS, VAMP7, SCRIB, ATP2A2, DUSP3, ERCC6, NCAN, RHOG, NTRK2, NDUFA13, FBXO41, HOMER1, TTYH3, NLGN1, RHOT1, SEMA3B, ARL6IP5, ADRA2C, BCL2L11, GRIK5, GSDME, KCNV1, DAB1, GRIA3, SLC6A9, ITPR3, CACNA1C, KCNA5, RUBCN, TRAK1, KCND2, PRRT2, HCN4, UQCRC2, NDN, RIMS1, PTPRA, FGF2, DLGAP1, GRIA2, PPP1R1B, SCN1B, ADRA1B, ZNF365, HMGA2, AFDN, RAB6B, SHANK1, KCNQ3, EPHB1, MYT1L, BLOC1S1, GRIK3, EFNA5, FZD1, GABRR1, ATP6V0D1, KCNB2, GRIP1, SPTBN2, PROP1, TLE1, IRX2, NCKIPSD, CAMK2N1, PDGFA, GABRB2, EFNB2, KCNA2, JAG2, PTPRT, CACNB2, MAPK8, NOTCH2, PIAS3, NTRK3, ADD1, HSPA12A, PPM1E, ADRA2A, NR2E1, SYT3, AVPR1A, AGAP2, AGRN, S100B, PEA15, SRR, PPID, TUBB2B, SACS, CABIN1, SHANK3, DLGAP3, SYT9, PRKCA, GMFB, AP3S2, NXPH3, GRM5, CHRNA2, NEO1, PC, MTCL1, RAB3C, GRIN3A, STX1A, UHMK1, CDH4, CAMK2G, NLGN2, ADCY5, CLTA, L1CAM, SYN3, PLP1, TCF7L2, SORBS2, COMMD1, WNT4, HTR1A, CLTB, DUSP8, NDUFS6, ZDHHC17, EPHB2, NRXN1, ITPR1, SLC6A4, ATP2B2, CACNA1B, EXOC4, CIT, WNT5B, ARC, DLGAP2, DOC2A, PAK3, TH, GRM7, MYO5A, EPHA7, OGG1, APBB2, CACNA1D, RELN, NCKAP1, TRPC1, KCNQ5, FXR1, GRM1, ERC1, NEFM, MAPKBP1, NDUFS7, AKR1C1, GRID2, PTPRG, ATN1, GRIK2, FRS2, MAG, SLC30A3, CDK5R2, KCNJ12, HTR2C, PTPRM, PTPRO, SNAP25, PITPNA, MFF, DRD3, ASCL1, CACNG2, NFASC, TRPC3, LPAR1, RAB3B, CCKBR, PTPRR, GRM3, GRIN1, HIP1R, TRPC4, NLGN3, MAPT, ARHGEF15, CABP1, HCN3, KCNJ9, ANK3, NRP1, CHRNB4, DPYSL4, GRIK1, LIN7C, CLSTN1, HCN1, AVPR2, RIMS2, DOC2B, PPP3CC, CHRNA5, ADORA1, DNM3, CDH2, DYNLT1, CLN8, NRTN, ERC2, UNC5C, SHC3, ARHGAP32, AKAP5, NCAM1, BAIAP2, TAL2, PICK1, CAMK4, CNKSR2, UNC5B, STXBP1, PLD2, SEMA4C, RAPSN, TANC1, RPH3A, GRIN2B, CACNB3, APBA1, DISC1, PRKAB2, STON2, RPS6KA4, GRIN2D, SLC6A3, AP2A2, SLIT1, KIF5C, TTC3, NTM, MKKS, SRGAP3, GABRB3, PLXNB1, LIN7A, AKAP12, BSN, KCNB1, SYT2, FOXG1, DUSP1, RYR2, NUMB, INA, NELL2, S1PR3, LRP8, MAGI2, UNC5A, GRIA4, TIAM1, DLGAP4, LAMB1, KCNJ4, CAMK2A, WNT1, NEUROG2, DLG2, S100A1, MINK1, SDCBP, CYFIP2, PTPRD, CACNB4, DRD2, TSC2, IL1RAPL1, MEGF11, TLE3, CADPS, FZD7, RIN1, SDC3, MAPK3, DOK7, NTF3, UNC13B, PLXNA1, KCNJ6, SHANK2, SYT4, GRIN2A, CASKIN1, LSAMP, DLG3, PLXNB2, CYFIP1, UTP3, FZD8, ITPKA, GRIA1, FOXP2, GJB1, AMPH
Column: Table_2.XLSX-SZ_network_interactions-Symbol_B
Caption: Click here for additional data file

Genes (448): CAMK2B, UNC5B, ASCL1, RAPGEF2, COMMD1, UTP3, AP2A2, DPYSL3, SIX3, DUSP8, ACHE, CHN1, TRPC3, ELMO2, FZD1, SYT4, STX1A, MDK, ABLIM1, MKKS, SCRIB, EPHA4, DNM1L, KCNQ2, DOC2B, RHOG, GRIN3A, FZD7, TLE3, MARK4, PTPRD, PTN, ALDOC, KCNQ5, DOK7, KCNA5, SYT3, CLTA, RIN1, PLXND1, NTF3, SYP, GABRR1, DHCR7, LSAMP, CNTNAP1, NEUROG2, DAB1, GABBR2, SNAP25, GFRA2, FRS2, PALLD, ANK3, HCN3, SRR, MINK1, SDC3, MEGF11, CAMKK1, DNAJC5, AKR1C1, HESX1, CCKBR, EFNB1, MUSK, GPM6B, PITPNA, RAB3C, SLC30A3, NCAM1, LRP8, SEMA3B, EN1, TLE1, CHRNA5, GSDME, GNPTAB, SYT1, MFF, GRIA2, ATP6V0D1, HCN1, PPP3CC, MAPT, GRIA4, GRIA3, MYT1L, DLG2, EPB41L2, DRD3, ERC2, EPHA7, COL9A2, NDUFB4, ZDHHC17, DOC2A, GRIN2A, NLGN1, NEFH, MCF2L, NELL2, EFNA5, ADORA2A, SCN3A, BICDL1, EXOC4, ARHGEF15, TCF7L2, CYFIP1, ATP2B4, ERC1, AKAP12, RYR2, ADD2, GRIP1, GRIA1, RAB6B, PCLO, S1PR3, NOTCH2, NXPH3, NCAN, SLC17A7, SRGAP3, RPH3A, AP3D1, DUSP3, APBA2, DAO, SYT6, SYT2, ITPKB, MYO5A, PEA15, MAGI2, SHANK2, CHAT, DLG1, NRXN2, DPP6, PDGFA, SLC1A1, CHRNB4, SYN3, PDGFRA, TSC2, PTPRO, SPARCL1, CIT, AVPR1A, CACNA1C, KTN1, PTPRT, SEMA4C, NEO1, DPYSL2, SHANK3, ITPR3, NLGN3, SLC6A4, HOMER1, KCNB2, SPTB, BAIAP2, PLXNA1, S100A1, ERCC6, GRIK1, ZNF365, MAPKBP1, DNM3, PTPRM, TH, PAM, MAG, CACNB2, CYFIP2, SYN1, SYT7, GRIN3B, DLGAP4, DISC1, IL1RAPL1, GRIN1, GRM7, CABIN1, CNTN1, PIK3C3, UHMK1, GRM3, S100B, HCN4, RUNX3, GRIK3, SDCBP, ATP2B1, PC, SLC12A2, CCDC88A, EPHB1, NRXN1, OGG1, VANGL2, TRAK1, PRKAB2, CLTB, SEMA3A, PLXNB1, CACNB3, BCL2L2, SCN1B, FEZF1, APBB2, CLSTN1, GABRB3, CACNA1I, NRTN, CDH11, CDON, CAMK4, MAPK8, RAPGEF4, SLC32A1, TAL2, FGF2, MAPK3, NTRK3, EFNB2, ARC, SPTBN2, NLGN2, SYT9, RALA, BLOC1S1, MYO16, KCNV1, AVPR2, FOXP1, SYTL1, PTPRG, CADPS, KCNJ12, NDE1, DYNLRB1, SLC6A3, UNC5C, SHANK1, CNKSR2, LIN7C, KCNQ4, AP3S2, KCNB1, CAMK2G, OLFM1, DLG3, IRX2, NDUFS7, BNIP3, NDN, NDUFA13, ITPKA, PORCN, PAK6, ARHGEF11, AMPH, FOXG1, PPFIA4, NRP1, RIMS1, NRCAM, SHC3, FGFRL1, TIAM2, ITPR1, NR2E1, NTN1, CACNB4, DLGAP3, STXBP1, UNC13B, ADD1, EPHB2, NDRG2, PLXNB2, UNC5A, CACNG2, DPYSL4, NRGN, GRIN2B, GRIK5, AGRN, RAPSN, RUBCN, TRPC4, ADRA2A, NCS1, CDH4, SLIT1, CACNA1D, GRM5, NCKIPSD, ADRA1B, TTC3, NEGR1, ROBO1, NRXN3, HIP1R, RPS6KA2, KCNH1, TANC1, UBE3A, ENO2, ARL6IP5, CHRNA3, CDK5R2, HSPA12A, GRM1, ARHGAP32, KCND2, FZD8, GABRB2, TTYH3, PPP1R1B, FXR1, LTBP4, LFNG, OPRD1, GRID2, KCNJ4, TUBB2B, CABP1, DRD2, KCNJ6, LIN7A, ADRA2C, NDUFS6, ADORA1, SNCB, DYNLT1, PIAS3, AFDN, CHRNA4, GJB1, SNTB2, CASKIN1, GMFB, MEF2C, HTR1A, SHC2, ATP2A2, CACNA1B, LTBP1, NFASC, LRRC7, MTCL1, NTRK2, NUMB, PLP1, ATN1, ADD3, PICK1, APBA1, KCNJ9, PRRT2, PPM1E, NCKAP1, AKAP5, SNAP91, HOMER2, SYT5, CAMK2N1, PPID, LPAR1, L1CAM, RPS6KA4, UQCRC2, DLGAP2, TRPC1, SLC6A9, COL9A3, LAMB1, CLN8, HMGA2, JAG2, PAX2, HTR2C, SRI, TIAM1, FBXO41, KIF3C, COL6A2, CHRNA2, NEFM, WNT4, WNT1, DUSP1, PPP1R9B, GRIK2, EXOC5, HCN2, RHOT1, RIMS2, PTPRA, BCL2L11, RALGDS, UQCRC1, PTPRR, STON2, GPM6A, CACNB1, ATP2B2, EPHA5, KCNQ3, SACS, INA, WNT5B, KCNA2, KANK1, KIAA1549L, CAMK2A, KIF5C, ADGRL2, PROP1, PRKCA, RELN, CAMKK2, CBFA2T2, SORBS2, ADCY5, BSN, CDH2, TRPC5, TRAK2, GRM4, AGAP2, PPM1A, NTM, GRIN2D, PAK3, STIM2, PDZD2, NLGN4X, FOXP2, DLGAP1, PLD2, VAMP7, RAB3B
Column: Table_2.XLSX-SZ_network_gene_attributes-Symbol
Caption: Click here for additional data file

Paper: PMC4240070
